Paper: PMC7972226
Gene lists read by software from the paper's tables and supplementary files (Rummagene). Names were converted to human gene symbols, whatever the organism studied; row order is not kept.

Column: 12711_2021_614_MOESM1_ESM.xlsx-Table_S11-Unnamed_1
Caption: post-weaning period (from around 28 to 68 days of age) and in pens of **1**  Additional file 1: Table S1. Individual data and metadata. Table S2. Descriptive statistics of the groups of animals with contrasted Ab response to vaccination against M. hyo at different days post-vaccination (dpv) within the total population and the subset for which RNASeq data are available. Table S3. Effects of sex, batch, age at weaning and litter on M. hyo Ab levels. Table S4. Correlations of Ab responses to M. hyo vaccination at different days post-vaccination (dpv). Table S5. Effects of sex, batch, age at weaning, BW at 0 dpv, vaccination and litter on BW at 40 and 118 dpv and ADG from 0 to 40 and 40 to 118 dpv. Table S6. Genetic parameters of Ab responses to M. hyo vaccination at different days post-vaccination (dpv). Table S7. Suggestive (FDR < 0.1) and significant (FDR < 0.05) SNPs associated with the early M. hyo Ab levels at 21 dpv (sera diluted 1/4). Table S8. FSEA of transcript overlap between WGCNA modules and BTM. Table S9. FSEA of differentially expressed genes between groups of animals with contrasted Ab responses to M. hyo vaccination. Table S10. Determination of the number of genes (maximum 25) necessary to reach an optimized prediction of extreme Ab responders to M. hyo vaccination by sPLS-DA. Table S11. Contribution to the sPLS-DA analysis of the different phenotypes of the set of 101 genes predictive of extreme Ab responders to M. hyo vaccination. Table S12. PLS-DA with the set of 101 genes predictive of extreme Ab responders to M. hyo vaccination
Genes (73): TDRD7 ACADSB MYBL1 SH3BP4 SOX5 MYO19 GOLM2 PEG3 MPHOSPH9 ZNF710 DNAH9 TMEM236 SLC39A7 KIF24 GDI1 PAFAH2 FOXP3 AVL9 ARF3 NRP2 CENPO TIAM2 MASTL MOV10 SLC6A17 FCRL5 GANAB ADORA2B TRPM6 ARHGAP27 RPS6KA5 SH3RF1 SERPING1 NUP42 CCDC158 BARD1 DHX58 ZNF571 ABCG1 BID PIK3CD PARP12 ARFGAP3 PPP6R3 CMPK2 KIFC3 RFX5 TBC1D12 TPP2 SLC68A1 CITED2 HLTF KATNA1 AARSD1 ALMS1 TEX11 ARID5A HACL1 SLC35D2 GAS2 NCLN MX2 TRIM13 NLRC5 ABCA7 TXLNB ZC3HAV1L ADPRM ST7L DSTYK GM2A SENP7 HAT1
